Paper: PMC4484044
Gene lists read by software from the paper's tables and supplementary files (Rummagene). Names were converted to human gene symbols, whatever the organism studied; row order is not kept.

Column: thoraxjnl-2014-206680-s1.docx-0-Gene_Symbol
Caption: Web supplement
Genes (19): ADHFE1, CA2, COL1A1, CP, CPA6, CSF3R, CYP24A1, CYP4F11, DYSF, FABP3, G6PD, GDF5, LYZ, MTNR1A, ORM1, ORM2, SULT1C2, TREM1, TRPV6

Column: thoraxjnl-2014-206680-s1.docx-1-Gene_Symbol
Caption: Web supplement
Genes (25): ANKRD1, AQP1, AQP4, ARHGEF26, BAAT, C4BPA, C4BPB, CCL20, CLDN18, CLIC3, CLIC5, CYP4B1, DAW1, ENPP2, FAM111B, FMO2, GKN2, HHLA2, IDO1, LRRK2, LRRN4, MYO1G, SLC16A9, SLCO2A1, THBS1
